Paper: PMC5458144
Source: Rummagene, which extracts columns of genes from supplementary tables. Genes are given as human symbols even where the study used another organism, and not in the table's order.

Column: ncomms15398.nxml--Significance_B_analysis_single_time_point
Caption: frequently employed for the analysis of gene expression data (see Methods section; and Supplementary **Table 1**)  List of proteins with altered stabilityGene IDDownCSNK1A1CA2LASP1ZFP91UpNAA30NCSTNPOMPGNL3L
Genes (8): LASP1, CA2, CSNK1A1, NAA30, GNL3L, POMP, ZFP91, NCSTN
